Paper: PMC6646359
Gene lists read by software from the paper's tables and supplementary files (Rummagene). Names were converted to human gene symbols, whatever the organism studied; row order is not kept.

Column: 41419_2019_1752_MOESM1_ESM.docx-0-Mitochondrial_Transcriptional_factors
Caption: and power of statistical analysis, additional human skin fibroblast samples from age matched Trisomy 2**1**  Supplementary Table 1
Genes (21): PPID, TFB1M, FOXO3, TFB2M, SIRT1, YY1, FOXO4, NFE2L2, PPARA, PPARGC1A, PPARG, ESRRA, FOXO1, ACACA, PHB2, PPARD, STAT3, FOXO3B, NRF1, TFAM, ZNF746

Column: 41419_2019_1752_MOESM1_ESM.docx-0-Transcriptional_factors_to_be_involved_in_mitophagy
Caption: and power of statistical analysis, additional human skin fibroblast samples from age matched Trisomy 2**1**  Supplementary Table 1
Genes (10): MITF, SREBF2, SOX2, SIRT2, TFEB, SIRT5, TFE3, TFEC, SIRT3, SREBF1
